Gene lists read by software from the paper's tables and supplementary files (Rummagene). Names were converted to human gene symbols, whatever the organism studied; row order is not kept.

Genes (87): AHR, AKIRIN2, ANKRD28, ANXA1, ARHGEF40, ARL4A, CCDC200, CCL3, CCL3L1, CD44, CD74, CD83, CEBPB, CITED2, CTNNB1, CUBN, CXCL2, CXCL3, CXCL8, DDIT4, DDT, DRC8, DUSP1, DUSP2, DUSP6, EGR1, ELF1, EMP1, ENSA, EREG, FCAR, FOS, FOSB, FOXK2, GLUD1, GPR183, HCAR2, HCAR3, HECW2, HILPDA, HLA-C, HLA-DRB5, IER2, IFITM3, IL1B, JUN, JUND, KLF2, KLF4, KLF6, LMNA, MBD2, MBNL1, MT-ATP6, MT-ATP8, NFKB1, NFKBIA, NFKBIZ, NR4A2, OTUD1, PHLDA1, PPP1R15A, PTAFR, RAB11FIP1, RFLNB, RFX2, RGCC, RGS2, RHOB, RPL38, RPS10, RPS29, RRP12, SERPINA1, SERPINB2, SGK1, TEX14, TMX4, TNFAIP3, TNFAIP6, TREM1, TRIB1, TSC22D3, TUBA1A, TUBB4B, UBE2M, WSB1
Column: DataSheet3.xlsx-Mono_PBMC2_12M_vs_PBMC2_fresh_s-Unnamed_0

Genes (850): AAK1, ABCB1, ABHD14B, ABHD2, ABR, ACTB, ACTG1, ADAM10, ADIPOR2, AFF4, AGO2, AGO3, AGPAT4, AGTPBP1, AGTRAP, AKAP13, AKR1A1, AKR1B1, AKT3, ALOX5AP, AMBRA1, AMD1, ANAPC11, ANAPC16, ANKHD1, ANKRD11, ANKRD12, ANKRD28, ANKRD36, ANKRD36C, ANXA2, ANXA6, AOAH, AP2M1, AP3B1, APBA2, APRT, ARAP1, ARAP2, ARB2A, AREG, AREL1, ARFGEF1, ARHGAP15, ARHGAP26, ARHGDIB, ARHGEF3, ARHGEF7, ARID1A, ARID1B, ARID2, ARID4B, ARID5B, ARIH1, ARL15, ARPC1B, ARPC3, ARPC4, ARPC5, ARRDC3, ASAP1, ASH1L, ATAD2, ATAD2B, ATOSA, ATP10A, ATP11B, ATP2B1, ATP5F1D, ATP5MC2, ATP5MC3, ATP5MF, ATP5MG, ATP5MK, ATP5PF, ATP5PO, ATP8A1, ATP9B, ATR, ATXN1, ATXN7, AUTS2, B4GALT1, BABAM2, BACH2, BANF1, BAX, BAZ1A, BBLN, BBX, BCAP31, BCAS3, BCL11B, BCLAF1, BCR, BIN2, BIRC2, BIRC6, BLTP1, BMAL1, BORCS5, BRAF, BRD1, BRK1, BRWD1, BSG, BST2, BTBD7, BTBD9, BTG3, C12orf57, C1orf162, CAB39, CALM1, CAMK1D, CAMKMT, CAPNS1, CAPZA1, CAPZB, CARD11, CASP8, CBLB, CCDC174, CCDC85B, CCDC91, CCL3, CCL4, CCL5, CCNH, CCNL1, CCNT2, CCS, CCSER2, CD160, CD247, CD44, CD52, CD63, CD69, CD7, CD81, CD99, CDC14A, CDC42SE2, CDK17, CDK5RAP2, CDKAL1, CELF1, CELF2, CEMIP2, CEP350, CEP85L, CFL1, CHD1, CHD2, CHD6, CHIC2, CHKB, CHST11, CHST12, CISD3, CITED2, CLASP1, CLASP2, CLEC2B, CLEC2D, CLIC1, CLIC3, CLK1, CMC2, CMIP, CNOT1, CNOT2, CNOT6L, COA1, COG5, COMMD6, COP1, CORO1A, CORO1B, COX4I1, COX5B, COX6A1, COX8A, CREBBP, CRLF3, CRY1, CRYBG1, CSDE1, CSNK1G3, CST7, CSTB, CTCF, CTDSPL2, CTNNB1, CTPS1, CTSW, CUL3, CUTA, CUX1, CXCR4, CYBA, CYC1, CYLD, CYTH1, CYTIP, DBI, DCAF5, DDOST, DDX3X, DDX3Y, DDX6, DENND4A, DENND4C, DGKD, DHX36, DHX8, DIAPH1, DNAJB1, DOCK10, DOCK2, DOCK8, DPYD, DUSP1, DUSP10, DUSP2, DYNC1H1, DYRK1A, EDF1, EEF1B2, EEF1D, EEF1G, EFR3A, EHMT1, EIF3A, EIF3G, EIF3J, EIF3K, ELF1, ELL2, ELMO1, ELOB, ELP2, EML4, EMP3, ENTPD4, EPC1, EPS15, ERC1, ERGIC1, ERO1A, ESYT2, ETS1, EXOC4, EXOC6B, FAF1, FAM133B, FAM13B, FAM3C, FAM53B, FAR1, FAU, FBXL17, FBXO11, FBXO34, FCER1G, FCGR3A, FCHSD2, FGFBP2, FLOT1, FNBP1, FNDC3A, FNDC3B, FOS, FOSB, FOXJ3, FOXN3, FOXO1, FOXP1, FTL, FUBP1, FXR1, FXYD5, FYN, G2E3, G6PD, GADD45B, GALNT11, GAPVD1, GARRE1, GATAD2A, GATAD2B, GBF1, GBP2, GGA2, GIGYF2, GLS, GLTP, GMFG, GNA13, GNAI2, GNG2, GNLY, GOLGA4, GOLGB1, GPBP1, GPCPD1, GPRIN3, GPSM3, GRAP2, GSE1, GSTK1, GSTP1, GZMA, GZMB, GZMH, GZMM, H1-10, H3-3B, HBP1, HCST, HDDC2, HECTD1, HELZ, HERC1, HFM1, HIF1A, HIGD2A, HIPK1, HIVEP2, HIVEP3, HNRNPH1, HNRNPH3, HOPX, HSPA5, HUWE1, ICAM3, ICE1, ID2, IER2, IER5, IFITM1, IFITM2, IFITM3, IFNG, IGFBP7, IKZF2, IKZF3, IL2RG, IL32, INO80D, INPP5A, INPP5D, IQGAP2, IRAG2, ISG20, ITCH, ITGA4, ITGAL, ITGB2, ITGB7, ITK, ITPR2, ITSN2, JAKMIP2, JARID2, JAZF1, JMJD1C, JUN, JUNB, JUND, KANSL1, KAT6A, KDM2B, KDM3B, KDM5A, KDM6A, KDM7A, KLF12, KLF6, KLHL2, KLHL24, KLRC3, KMT2C, KMT2E, KRT10, KRTCAP2, LAPTM5, LAT, LCK, LCOR, LGALS1, LIME1, LLGL2, LMNA, LPP, LRBA, LRRC8C, LRRFIP1, LSM10, LSM14A, LSP1, LY6E, LYN, LYST, LYZ, MACF1, MACO1, MADD, MALT1, MAML2, MAN1A2, MAN2A1, MAP3K1, MAP3K2, MAP3K5, MAPK8, MAPKAPK2, MAPRE2, MARCHF6, MARK3, MATK, MBD2, MBD5, MBNL1, MCL1, MCRIP1, MCTP2, MECP2, MED13, MED13L, MEF2D, MEGF9, MIDEAS, MIER1, MIF, MLXIP, MON2, MORC3, MORF4L2, MPP7, MSI2, MSN, MT-ND3, MT-ND6, MT2A, MTMR12, MYDGF, MYL12A, MYL6, MYO9B, NACA, NAXE, NBEAL1, NCALD, NCOA1, NCOA3, NCR1, NCR3, NDUFA11, NDUFA13, NDUFAB1, NDUFB11, NDUFB2, NDUFB7, NDUFB9, NDUFC2, NEDD8, NEDD9, NF1, NFAT5, NFE2L2, NFKB1, NFKBIA, NFKBIB, NFKBIZ, NIBAN1, NIPBL, NKG7, NLRC5, NLRP1, NME2, NOP53, NOP58, NPC1, NR1D2, NR3C1, NR4A2, NSMCE2, NUP153, NUP214, NUP98, OAZ1, OGA, OST4, OTULIN, P2RY8, P4HB, PAFAH1B1, PAM, PAN3, PARP8, PAXX, PCED1B, PCM1, PCNX1, PDCD4, PDE3B, PDE7A, PDK3, PDXDC1, PER1, PEX14, PFDN5, PFN1, PHACTR4, PHC3, PHF20, PHF21A, PHF3, PIAS1, PICALM, PIK3C2A, PIK3CA, PIK3R1, PIK3R5, PIP4K2A, PITPNC1, PKN2, PLAAT4, PLCB1, PLCG2, PLCL2, PLEKHA2, PLXNA4, PMAIP1, POLR2A, POLR2E, POLR2L, PPDPF, PPIA, PPIB, PPIG, PPM1B, PPP1CA, PPP1R15A, PPP1R16B, PPP2R2B, PPP3CA, PPP3CC, PPP3R1, PPP4R3A, PRDM1, PRDX5, PRELID1, PRF1, PRKAR2A, PRKCE, PRKCH, PRKX, PRR13, PRRC2C, PSMA7, PSMB10, PSMB9, PSMC5, PSMD8, PSME1, PSME2, PSME4, PTBP2, PTGDS, PTGER4, PTPN22, PTPRA, PTPRC, PTPRE, PUM2, QTMAN, RAB11A, RAB11FIP1, RAB1A, RAB8B, RABAC1, RABEP1, RABGAP1L, RAC2, RACK1, RAF1, RALGAPA1, RALGAPA2, RALGDS, RANBP2, RAP1GAP2, RAPGEF1, RASA2, RASA3, RASGEF1B, RASGRP1, RB1CC1, RBM33, RBM6, RC3H1, RCOR1, RCOR3, REL, RELB, RERE, RFTN1, RFX3, RGCC, RGS19, RHOB, RHOC, RICTOR, RIF1, RLF, RNF111, RNF115, RNF139, RNF167, RNF19A, RNF38, RORA, RPL10, RPL12, RPL13, RPL13A, RPL18, RPL18A, RPL19, RPL28, RPL29, RPL3, RPL30, RPL32, RPL41, RPL7A, RPL8, RPLP1, RPS10, RPS12, RPS13, RPS14, RPS15, RPS16, RPS2, RPS23, RPS27A, RPS29, RPS3, RPS4X, RPS4Y1, RPS5, RPS7, RPUSD3, RSRC2, RUNX1, S100A4, S100A6, SCAF11, SCAF8, SCFD1, SCML4, SDCBP, SDF4, SEC23A, SELENOW, SENP5, SERF2, SERTAD1, SESN1, SETD2, SFMBT2, SH2D1A, SH3BGRL3, SH3KBP1, SIK3, SINHCAF, SIPA1L1, SKAP1, SKI, SLA, SLC15A4, SLC20A1, SLC23A2, SLC25A5, SLC25A6, SLC26A3, SLC2A3, SLC38A1, SLC38A2, SLC71A1, SLCO3A1, SLFN12L, SMAD3, SMARCA2, SMCHD1, SMG1, SMG6, SMURF2, SMYD3, SNRK, SNRPD2, SNX3, SOD1, SORL1, SOS2, SPAG9, SPATA13, SPIDR, SPON2, SSBP4, SSR2, STAG1, STAG2, STAT4, STIM1, STK10, STK17B, STK39, STT3B, SUCO, SUGP2, SUN2, SUPT6H, SURF4, SYNE2, SYTL1, SYTL2, SYTL3, TAB2, TAF1, TAGAP, TANK, TAOK3, TBC1D10C, TBC1D22A, TBL1X, TCF12, TCF7, TEX14, TGFBR3, TIMM8B, TIPARP, TLE4, TLE5, TLN1, TM9SF3, TMBIM6, TMEM181, TMEM258, TMSB10, TNFAIP3, TNFRSF1B, TNKS, TNRC6A, TNRC6B, TNRC6C, TOMM5, TOP1, TPI1, TPST2, TRA2A, TRA2B, TRAF3, TRAPPC1, TRAPPC10, TRAPPC2L, TRIP12, TRPC4AP, TSC22D3, TSG101, TSPO, TSPYL2, TTC17, TUBA1A, TWF2, TYROBP, UBE2H, UBE2K, UBE2M, UBR5, UCP2, UFC1, UMAD1, UPF2, UQCR10, UQCR11, UQCRC2, URM1, USP34, USP36, USP4, USP47, USP9X, UTRN, UXT, VAMP5, VAMP8, VASP, VAV3, VIM, VMP1, VPS13B, VPS13D, VPS26A, VTI1A, WAC, WAPL, WDFY1, WDFY2, WDR1, WDR26, WDR37, WDR45B, WDR83OS, WWOX, WWP1, XCL1, XCL2, XRN1, YES1, YTHDC1, YTHDF3, YWHAB, YWHAE, YY1AP1, ZBTB16, ZBTB20, ZBTB35, ZC3H12A, ZC3H7A, ZC3HAV1, ZCCHC7, ZDHHC20, ZEB2, ZFAND3, ZFAND6, ZFP36, ZFP36L1, ZFR, ZHX2, ZNF148, ZNF331, ZNF407, ZNF451, ZNF644, ZSWIM6, ZZEF1
Column: DataSheet3.xlsx-NK_PBMC2_6M_vs_PBMC2_fresh_sig-Supplemental_Data_3C_-_PBMC2_Single_Cell_DEGs_NK_cells_6_months

Genes (198): ACAP1, ACTB, ALOX5AP, ANXA2, AOAH, APMAP, ARPC1B, ATP5F1D, BANF1, BCL3, BCLAF1, BIN1, BIN2, BPTF, BSG, BST2, BTG1, BTG2, C12orf75, CALM1, CCL3, CCL4, CD160, CD244, CD69, CDK17, CEP78, CFL1, CHD1, CITED2, CLEC2B, CLIC1, CLIC3, COX6A1, CREB1, CREM, CTBP2, CXCR4, CYBA, CYCS, DDIT3, DDX17, DNAJB9, DPYD, DUSP1, DUSP10, DUSP2, DUSP5, FCGR3A, FCRL6, FLOT2, FOS, FOSB, FTH1, FZR1, GABARAPL1, GADD45B, GZMB, H1-10, H1-3, H1-4, H3-3B, HCST, HECA, HLA-DRA, HOPX, HSPA5, ID2, IER2, IER5, IFITM1, IFITM3, IFNG, IGFBP7, IK, IL2RG, INPP4A, INPP5D, INTS6, IRF9, ITGB2, ITGB7, JUN, JUNB, JUND, KIF21A, KLF2, KLF6, LAIR1, LAIR2, LAT, LCP1, LITAF, LMNA, LTAP1, LYST, LYZ, MAPRE2, MBD2, MLLT6, MRPL9, MT-ATP6, MT-ATP8, MT-ND2, MT-ND3, MT-ND4, MT-ND4L, MT-ND5, MYH9, MYL12A, MYO1F, NCR1, NCR3, NDUFA11, NDUFB2, NEDD8, NFKBIA, NFKBIB, NHERF1, NR4A2, PAK2, PFN1, PLAAT4, PLIN2, PMAIP1, PNRC1, PPP1CA, PPP1R15A, PPP2R5C, PREX1, PRF1, PRMT2, PTGDS, RAB8B, RAC2, RBM38, RELB, RGCC, RGS1, RHOB, RHOC, RNF213, RPAIN, RPL38, RPS10, RPS29, S100A4, SARAF, SDCBP, SERF2, SERTAD1, SF3A1, SH2D1A, SH3BGRL3, SH3BP5, SIPA1L1, SKAP1, SLC2A3, SOCS1, SPON2, SRGN, SRSF2, SRSF7, SSBP3, SSBP4, SYTL1, TAGAP, TBC1D5, TLE5, TLN1, TMEM181, TMOD3, TMSB10, TNFAIP3, TPI1, TPST2, TSC22D3, TSPO, TSPYL2, TUBA1A, TUBA4A, TUBB4B, TXNIP, TYROBP, UBC, UBE2M, UBE2S, VAMP5, VASP, YME1L1, YPEL5, YWHAB, ZC3H12A, ZC3H7A, ZFAND5, ZFP36, ZFP36L1, ZFPM1
Column: DataSheet3.xlsx-NK_PBMC2_12M_vs_PBMC2_fresh_sig-Supplemental_Data_3D_-_PBMC2_Single_Cell_DEGs_NK_cells_12_months

Genes (331): A1BG, ACADVL, ACOT9, ACTN1, ACTN4, ADAM19, ADAM28, AFF3, AGTPBP1, AGTRAP, AHR, ALCAM, AMBRA1, ANAPC5, ANKRD17, ANKRD37, APP, AREG, ARHGAP24, ARHGAP25, ARHGAP45, ARHGDIB, ARIH2, ARL6IP6, ARMH1, ASH1L, ASPH, ATG101, ATG3, ATP2B1, ATP5MC3, ATP5PB, ATP6V0E1, B4GALT1, BCL11A, BCL2L11, BEST1, BIRC2, BIRC6, BNIP3, BNIP3L, C12orf57, C12orf75, CALCRL, CAPG, CBFA2T3, CCDC50, CCDC69, CCDC88A, CCR7, CD109, CD2AP, CD44, CD68, CD69, CD81, CD83, CD99, CDK2AP2, CEBPB, CEPT1, CFAP410, CIITA, CLEC4C, CLIC2, CMIP, CMTM6, CNOT1, COA1, COBLL1, COP1, COX19, CPSF6, CREB1, CREM, CRIP1, CSF2RA, CSNK1G2, CST7, CTNNA1, CTNNB1, CXCL16, CXCL8, DAPP1, DCK, DDIT3, DDIT4, DDOST, DEF8, DERL3, DGLUCY, DMXL2, DOCK10, DOCK5, DUSP1, DUSP2, DYNC1LI1, E2F5, EGLN3, EGR1, EIF4A3, EIF5, ELF1, ELF4, EMP1, ENTPD4, EPB41L3, EREG, ERN1, ERO1B, ERP29, ETF1, ETV3, EZR, FABP5, FCHSD2, FCN1, FER, FLT1, FNIP2, FOS, FOSB, FRMD4B, FRY, FYN, G0S2, GLT1D1, GNA12, GNA13, GNG2, GPAT3, GPATCH11, GPR183, GPRIN3, GRAMD1B, GZMB, H2AC6, H2AZ2, H3-3B, H3-5, HADH, HERPUD1, HEXB, HGSNAT, HK2, HLA-DPB1, HLA-DRA, HLA-DRB1, HSPA4, HSPA5, ID3, IGFLR1, IL10RA, IL1B, INPP4A, IPMK, IRF7, IRF8, ISCU, ITCH, ITM2C, JARID2, JCHAIN, JTB, JUN, JUND, KDM2B, KDM6B, KLF4, KLF6, LCOR, LDHB, LILRA4, LIME1, LPGAT1, LSM7, LTB, MALT1, MAML3, MAP1A, MAP3K14, MBD2, MCOLN2, MDM4, MED26, MIER1, MORF4L2, MRPL57, MRPS24, MT-CO1, MT-ND3, MT-ND6, MYH9, MZB1, NAMPT, NBAS, NBEAL1, NCF1, NCOR2, NDEL1, NFATC2IP, NFKB1, NHP2, NLRP3, NPC2, NR4A2, NR4A3, NRARP, NT5C, ODC1, OOEP, ORMDL1, PABPC1, PAICS, PBRM1, PCNX4, PDE4D, PFDN1, PHF21A, PICALM, PLAC8, PLD4, PLIN2, PMEPA1, POLR2B, PPP1R14B, PPP1R15A, PPTC7, PRDX5, PTP4A2, PTPN22, PTPRC, PTPRJ, PTPRS, PYCARD, RAB9A, RABGAP1L, RAP2B, RAPGEF1, RASGEF1B, RBMS2, RBPJ, REV3L, RGS1, RGS2, RHOB, RIC1, RIPK2, RNASEH2B, RNF126, RNF149, RPS10, RPS29, RUBCNL, RUNX2, S100A8, S100A9, SAMSN1, SCAMP2, SCMH1, SCT, SDC2, SEC11C, SEL1L3, SELENOS, SENP6, SEPTIN1, SERPINB9, SERPINF1, SERTAD1, SGK1, SH2D3C, SIPA1L1, SLC26A3, SLC3A2, SLC8A1, SLC9A7, SLCO3A1, SMAP2, SNRPC, SPAG9, SPIB, SPP1, SQLE, SRP14, SRSF10, SRSF8, STAG2, STAMBPL1, STK38L, STMN1, SYAP1, SYTL3, TAGLN2, TALDO1, TANK, TCF25, TCF4, TCTN3, TET2, TMEM107, TNFAIP8, TP53I13, TRAF4, TUBA1A, TUBB4B, TXN, TXNIP, UAP1, UBAP1, UBE2K, UBE2M, UBE2V1, UBL3, UCP2, UFD1, UGCG, UPF2, UQCRC1, VAMP8, VAPA, VSIR, WASHC1, ZBTB20, ZC3HAV1, ZFHX3, ZFP36L2, ZFYVE16, ZMIZ1, ZNF331, ZNF428
Column: DataSheet3.xlsx-DC_PBMC2_6M_vs_PBMC2_fresh_sig-Supplemental_Data_3E_-_PBMC2_Single_Cell_DEGs_DC_cells_6_months

Genes (387): ABHD2, ADAM19, ADAM28, ADK, AFF1, AKAP13, AKAP9, ALCAM, ANAPC5, ANKRD28, APP, APRT, AREG, ARFGEF1, ARHGEF6, ARL4A, ARMH1, ASCC3, ATG3, ATP6V0A2, ATP6V0E1, ATP6V1A, ATPAF2, AUTS2, B4GALT1, BASP1, BAZ1A, BBX, BCL11A, BCL2, BCL2L11, BCLAF1, BLNK, BNIP3, BPTF, BTG2, C12orf57, C12orf75, CBFA2T3, CCDC50, CCDC57, CCDC69, CCL3, CCSER1, CD109, CD2AP, CD44, CD48, CD68, CD81, CD99, CDK2AP2, CDKN2D, CERS6, CHCHD10, CHKB, CHST2, CLEC10A, CLEC4C, CLIC2, CLK1, CLTC, CMIP, CMTM3, CMTM6, COBLL1, CPVL, CREB1, CREM, CRIP1, CST7, CSTA, CTNNB1, CTSC, CTSH, CXCL16, CXCL3, CXCL8, CYFIP2, CYRIA, CYTH4, DCK, DDIT3, DDIT4, DDOST, DDT, DDX3Y, DEF8, DENND5A, DERL3, DIAPH1, DMXL2, DNAJB1, DOP1A, DRAP1, DUSP1, DUSP2, DUSP5, E2F5, EIF3E, EIF5, ELF1, ELL, EMP1, EPS8, EREG, ERN1, ERO1B, FAM117A, FBRS, FBXL5, FCGR2A, FCGRT, FIP1L1, FLNB, FNIP2, FOS, FOSB, FOSL2, FOXN3, FRMD4B, FYN, GADD45B, GAS7, GGNBP2, GIGYF2, GLT1D1, GLUL, GNG2, GPBP1L1, GPR183, GPRIN3, GRAMD1B, GRINA, GSK3B, GZMB, H1-2, H1-3, H1-4, H1-5, H2AC19, H2AC6, H2BC18, HCAR3, HDGFL3, HERPUD1, HMGB2, HPCAL1, HSPA1A, HSPA1B, HSPA5, HSPD1, ID1, IFNAR1, IFNAR2, IFT20, IGFLR1, IL18, IL1B, IL1RAP, IL3RA, INPP4A, INPP5D, IRF7, IRF8, ITM2C, JARID2, JTB, JUN, JUNB, JUND, KANSL1, KBTBD2, KCTD5, KLF2, KLF4, KLF6, KLHL5, KMT5A, KPNA6, KRAS, LEMD3, LILRA4, LIME1, LIMS1, LITAF, LMO2, LPCAT1, LRBA, LRRFIP1, LY96, MAD2L2, MANF, MAP1A, MAPKAPK2, MBD2, MBD4, MCFD2, MCL1, MCOLN2, MDM4, MED4, MEF2C, MGRN1, MGST3, MIMS1, MKNK2, MMP24OS, MOB1B, MPST, MRPL23, MRPL57, MT-ATP6, MT-ATP8, MT-ND1, MT-ND2, MT-ND4, MTMR12, MTMR3, MYCBP2, MYO1E, MYO1F, MZB1, NAGK, NAPSA, NCF1, NDUFS3, NDUFV1, NDUFV2, NFKBIA, NFKBID, NR4A2, NR4A3, NT5C, NUCB2, OFD1, OGFRL1, OTUD1, PAICS, PARVB, PBRM1, PCED1B, PCNX1, PCNX4, PDXP, PEF1, PER2, PGAM1, PHC3, PHLDA1, PIP4P1, PLAC8, PLD4, PLIN2, PNN, PNRC2, POLR2B, POLR2E, POLR2K, PPIF, PPM1K, PPP1R14B, PPP1R15A, PRDX5, PRELID1, PRKAG2, PRMT9, PSAP, PSMC1, PTS, PYCARD, RAB12, RAB14, RAB3GAP2, RAB4A, RALGAPA2, RAP1GDS1, RBBP6, RBM17, RBM25, RBMS2, RBPJ, RCSD1, REL, RGS1, RGS2, RHEX, RHOB, RNASEH2B, RNF126, RNF130, RNF149, RPL36A, RPS10, RPS29, RPS6KA1, RPS6KA3, RUBCNL, RUNX2, S100A8, SAMSN1, SCAMP2, SCMH1, SCT, SDC2, SEC11C, SEL1L, SEL1L3, SELENOS, SEPTIN1, SERPINF1, SETBP1, SF3B2, SGK1, SH2D3C, SH3RF3, SIPA1L1, SLC15A4, SLC38A2, SLC3A2, SLC44A2, SLC7A11, SMG6, SMOX, SMPD3, SNRPC, SPIB, SRSF10, SRSF7, SSH2, STAMBPL1, STMN1, STRBP, SYTL3, TAGAP, TAGLN2, TBC1D14, TCF4, TCTN3, TEX14, THBS1, TLE4, TLE5, TMEM107, TMEM109, TMEM59, TNFSF9, TPST2, TRA2B, TRAF1, TRAF4, TRIM44, TSC22D3, TSEN54, TSPOAP1, TUBA1A, TUBB4B, TUSC2, TXNDC5, UBE2M, UBE2R2, UBE2V1, UBR1, UBXN4, UCP2, UFD1, UGCG, UHRF2, UPF2, UQCRB, UTP18, VAPA, VCAN, VDAC3, VTI1B, WDR74, XRCC6, YPEL5, ZBTB25, ZC3HAV1, ZFAT, ZFHX3, ZNF428, ZNF627, ZNF638, ZNF652, ZNF791
Column: DataSheet3.xlsx-DC_PBMC2_12M_vs_PBMC2_fresh_sig-Supplemental_Data_3F_-_PBMC2_Single_Cell_DEGs_DC_cells_12_months

Genes (192): ACAP1, AKNA, AMBRA1, AMD1, ANKRD12, ANXA6, APRT, ARAP2, ARID5B, ARIH1, ARPC1B, ATP2B1, ATXN1, BBLN, BCL11B, BCLAF1, BIRC2, BLTP1, BRD2, BTG2, CBLB, CCL4, CCNH, CD44, CD52, CD69, CDC42SE2, CDK17, CEMIP2, CHD1, CHD2, CHST11, CITED2, CLEC2B, CMIP, CNOT6L, CREB1, CSRNP1, CXCR4, CYCS, DDX3X, DENND4A, DNAJB1, DUSP1, DUSP2, EEF1B2, EIF3K, ELF1, EML4, EPS15, FBXO11, FNBP1, FOS, FOSB, FYN, GADD45B, GGA2, GNA13, GNB1, GNG2, GPR183, GSTP1, H1-2, H1-3, H1-4, H2AX, HCST, HECA, HELZ, HERC1, HFM1, HNRNPUL1, HSPA1B, HSPA5, IER2, IFITM1, ITK, JMJD1C, JOSD1, JUN, JUNB, JUND, KANSL1, KAT6A, KDM2A, KLF6, KMT2E, LTB, LYST, LYZ, MACO1, MAPRE2, MBD2, MBNL1, MECP2, MORF4L2, MPZL3, MT-ND6, MYADM, NBEAL1, NCOA2, NFKB1, NFKBIA, NME2, NOP58, NOSIP, NR3C1, NR4A2, OAZ1, OOEP, PAN3, PARP8, PCM1, PDCD4, PICALM, PIK3R1, PLCG2, PMAIP1, PNRC2, POLR2A, PPP1R15A, PPP1R16B, PRKCH, PSME4, PTGER4, PTPN22, PTPRC, PTPRJ, RABGAP1L, RAC2, RANBP2, RAPGEF1, RASGEF1B, RASGRP1, RBM39, REL, RGCC, RGS1, RNF145, RNF19A, RNF38, RNMT, RORA, RPL13A, RPL18A, RPS10, RPS14, RPS29, RPS5, S100A4, SAMSN1, SCAF11, SELL, SERF2, SERTAD1, SETD2, SH2D1A, SH3BGRL3, SIK3, SLC26A3, SLC2A3, SLC38A1, SLC38A2, SLCO3A1, SPATA13, SRGN, SRSF7, STAG2, STAT4, STK17B, SYNE2, SYTL3, TAGAP, THEMIS, TM9SF3, TMSB10, TNFAIP3, TNFRSF1B, TRA2B, TSPYL2, TUBA1A, TUBB4B, USP3, USP36, WBP11, WWOX, YES1, ZEB2, ZFAND3, ZFP36, ZHX2, ZNF331
Column: DataSheet3.xlsx-CD8_T_PBMC2_6M_vs_PBMC2_fresh_s-Supplemental_Data_3G_-_PBMC2_Single_Cell_DEGs_CD8_T_cells_6_months

Genes (94): ACAP1, AHNAK, ANXA1, ARL4A, BPTF, CCL4, CD48, CD69, CITED2, CLEC2B, CREB1, CSRNP1, CXCR4, CYCS, DNAJB1, DUSP1, DUSP2, FOS, FOSB, FTH1, GADD45B, GPR183, H2AX, HECA, HLA-DRB1, HSPA5, IER2, IER5, IFITM3, IKZF1, JUN, JUNB, JUND, KLF2, KLF6, KLRB1, LEF1, LITAF, MAML2, MARCKSL1, MBD2, MT-ATP6, MT-ATP8, MT-ND1, MT-ND2, MT-ND3, MT-ND5, MYADM, NFKBIA, NOSIP, NR4A2, ODC1, PCED1B, PDE3B, PMAIP1, PPP1R15A, PPP2R5C, PTGER4, RBM38, RGCC, RGS1, RGS2, RIPOR2, RPL38, RPS10, RPS29, SELL, SERTAD1, SH2D1A, SLC2A3, SLC3A2, SOCS1, SOS1, SRGN, SRSF7, STMN3, TAGAP, TBCC, TNFAIP3, TNFSF9, TOB1, TSC22D3, TUBA1A, TUBA1B, TUBA4A, TUBB4B, TXNIP, UBC, UBE2M, UBE2S, YPEL5, ZFP36, ZFP36L2, ZNF331
Column: DataSheet3.xlsx-CD8_T_PBMC2_12M_vs_PBMC2_fresh-Supplemental_Data_3H_-_PBMC2_Single_Cell_DEGs_CD8_T_cells_12_months

Genes (53): AMBRA1, ARRDC3, ATP5ME, BCL11B, CD69, CHD2, CITED2, CLK1, CREB1, CWF19L2, CXCR4, DNAJB1, DUSP1, DUSP2, EZR, FOS, FOSB, GADD45B, GPR183, H1-2, H1-4, HECA, HFM1, HSPA1B, HSPA5, IER2, JUN, JUNB, JUND, LYZ, MBD2, MPZL3, MT-ND6, NR4A2, OOEP, PPP1R15A, RASGEF1B, RPL13A, RPS10, RPS20, RPS29, SAMSN1, SERTAD1, SLC26A3, SLC2A3, SRSF7, STMN3, TNFAIP3, TRA2B, TUBA1A, TUBB4B, ZEB2, ZFP36
Column: DataSheet3.xlsx-CD4_T_PBMC2_6M_vs_PBMC2_fresh_s-Supplemental_Data_3I_-_PBMC2_Single_Cell_DEGs_CD4_T_cells_6_months

Genes (105): ANK3, ANKRD44, ANXA1, ARID1B, ARL4A, ATM, BACH2, BCL2, BPTF, BTG2, BTG3, CD69, CITED2, CLEC2B, CREB1, CSRNP1, CXCR4, CYCS, DDT, DDX17, DNAJB1, DNAJB9, DPYD, DUSP1, DUSP2, DUSP5, ELMO1, EPB41, FHIT, FOS, FOSB, FTH1, GADD45B, GPR183, H1-3, H2AX, HECA, HERPUD1, HSPA1B, HSPA5, IER2, IKZF1, INPP4B, JUN, JUNB, JUND, KLF6, LDHA, LEF1, LMNA, LYZ, MAML2, MARCKSL1, MBD2, MT-ATP6, MT-ATP8, NFKBIA, NR4A2, P2RY8, PDE3B, PMAIP1, PPP1R15A, PRKCA, PTGER4, RAPGEF6, RASA3, RGCC, RHOB, RIPOR2, RPL38, RPS10, RPS29, SAMHD1, SERINC5, SERTAD1, SKAP1, SLC2A3, SNRPN, SOCS1, SOS1, SRGN, SRPK2, SRSF7, SSH2, TAGAP, TBCC, TC2N, TGFBR2, TNF, TNFAIP3, TOB1, TSC22D3, TSHZ2, TUBA1A, TUBA1B, TUBB4B, TXK, UBB, UBC, UBE2M, UBE2S, YPEL5, ZBTB20, ZFP36, ZFP36L2
Column: DataSheet3.xlsx-CD4_T_PBMC2_12M_vs_PBMC2_fresh-Supplemental_Data_3J_-_PBMC2_Single_Cell_DEGs_CD4_T_cells_12_months

Genes (42): AMBRA1, BCLAF1, CITED2, CREB1, DNAJB1, DOP1B, DUSP1, DUSP2, FOS, FOSB, GADD45B, H3-5, HECA, HSPA1B, INTS6, JUNB, JUND, LYZ, MBD2, MYADM, NBEAL1, NFKBIA, NUP58, OOEP, PLCG2, PPP1R15A, PTPRC, RASGEF1B, RHOQ, RPS20, RPS29, RSRP1, SERTAD1, SLC26A3, SOCS1, STRBP, TEX14, TUBA1A, TUBB4B, USP7, ZFP36, ZNF331
Column: DataSheet3.xlsx-B_PBMC2_6M_vs_PBMC2_fresh_sig_g-Supplemental_Data_3K_-_PBMC2_Single_Cell_DEGs_B_cells_6_months

Genes (73): ANKRD44, AREG, ARL4A, BPTF, CCNG2, CD69, CD70, CDKN1A, CHMP1B, CITED2, CREB1, CSRNP1, DDT, DNAJB1, DUSP1, DUSP2, FOS, FOSB, GADD45B, GNG7, H1-3, H1-4, H2AX, HECA, HSPA1B, HSPA5, IER2, INTS6, IRAG2, JUN, JUNB, JUND, KLF4, MARCKSL1, MBD2, MEF2A, MT-ATP6, MT-ATP8, MT-ND1, MT-ND2, MT-ND3, MT-ND4, MT-ND5, MYADM, NFKBIA, NR4A2, PLEKHM2, PPP1R15A, RABEP1, RGS2, RHOB, RHOQ, RPL38, RPS10, RPS29, RSRP1, SEL1L3, SERPINB9, SERTAD1, SOCS1, SRPK2, SSH2, ST6GAL1, TEX14, TUBA1A, TUBA1B, TUBB4B, UBC, UBE2M, UBE2S, USP7, YPEL5, ZFP36
Column: DataSheet3.xlsx-B_PBMC2_12M_vs_PBMC2_fresh_sig-Supplemental_Data_3L_-_PBMC2_Single_Cell_DEGs_B_cells_12_months

Genes (265): AAK1, ACSL1, ACTB, AGFG1, AGTRAP, AHCTF1, AHR, AIF1, AKAP13, ALDOA, AMPD2, ANKRD28, ANXA1, ARHGAP26, ARHGDIB, ARHGEF40, ARPC1B, ARPC3, ATF3, ATP2A2, ATP2B1, ATP5F1C, ATP5MC3, ATP6V0C, ATRAID, B2M, BCAP31, BEST1, BTAF1, BTF3, CCL3, CD63, CD68, CD74, CD83, CFD, CFL1, CFP, CLIC1, COX5B, COX6A1, COXFA4, CPVL, CREBBP, CREM, CROCC, CSNK1A1, CSNK1D, CSRNP1, CST3, CTNNB1, CTSH, CTSS, CXCL2, CXCL8, CYBA, CYTH1, DDX5, DHX15, DMXL2, DOCK4, DOT1L, DUSP1, EEF1B2, EFR3A, ELF1, ELL, ELL2, ENSA, ERCC1, EREG, ETV6, FCAR, FCER1G, FCGRT, FCN1, FNDC3A, FNDC3B, FOLR3, FOS, FOSB, FOSL2, FOXO3, GAB2, GAPDH, GK, GMFG, GNA13, GOLGB1, GPCPD1, GRN, GSTK1, GSTP1, H1-10, H2AC20, H3-3A, HBEGF, HCST, HECW2, HIPK2, HLA-B, HLA-C, HLA-DMA, HLA-DPA1, HLA-DQB1, HLA-DRA, HLA-DRB1, HLA-DRB5, HNRNPH1, HNRNPU, HOOK2, IER2, IER3, IFITM3, IL1B, IQSEC1, ITM2B, IVNS1ABP, JARID2, JMJD1C, JPT1, JUN, KDM7A, KLF2, KLF4, KLF6, LENG8, LGALS1, LGALS3, LILRA2, LILRA5, LMNA, LRRFIP1, LY6E, LYZ, MAP4K3, MBD2, MCL1, MINK1, MT-ATP6, MT-ATP8, MT-CO1, MT-CO2, MT-CO3, MT-CYB, MT-ND1, MT-ND2, MT-ND3, MT-ND4, MT-ND6, MTCH1, MYH9, MYL12A, NACA, NAMPT, NCOR2, NDUFA13, NDUFB4, NDUFC2, NDUFS7, NFKBIZ, NLRP3, NPC2, NR4A1, NR4A2, OLR1, OOEP, OXSR1, PABPC1, PAPSS2, PDE4B, PER1, PFKFB3, PLCG2, PLEC, PLK3, PPIB, PPP1R15A, PRKAG2, PSMB1, PSME1, PSME2, PTK2B, PTPRE, PXN, RAB11FIP1, RABGEF1, RACK1, RAF1, RASGEF1B, RB1CC1, RBFOX1, RBM47, RBPJ, RELT, RFX2, RGCC, RGS2, RHOB, RPL10, RPL3, RPS10, RPS15A, RPS5, RRP12, RSRP1, RUNX1, S100A11, S100A12, S100A4, S100A8, S100A9, SAMSN1, SAP18, SAT1, SDC2, SERPINA1, SF3B5, SGK1, SH3BGRL, SH3BP2, SH3RF3, SIPA1L1, SLC16A3, SLC25A5, SLC26A3, SLC49A4, SMAD3, SOD1, SPAG9, SPATA13, SRP14, SSR2, SSR4, ST3GAL1, SUPT6H, SYNGR2, TALDO1, TEX14, THBS1, TIMP1, TKT, TLE4, TMEM179B, TMEM59, TMX4, TNFAIP2, TNFAIP3, TOP1, TREM1, TRIB1, TSC22D3, TSPO, TYROBP, UBR5, UQCRFS1, WDR74, ZBTB43, ZEB2, ZFAND3, ZFP36, ZMIZ1, ZNF292, ZNF331, ZSWIM6
Column: DataSheet4.xlsx-Mono_PBMC3_6M_vs_PBMC3_fresh_si-Supplemental_Data_4A_-_PBMC3_Single_Cell_DEGs_Monocytes_6_Months

Genes (233): ACAP2, ACSL5, ACTR2, ADAM10, AGO4, AGTPBP1, ANKRD28, ANXA1, ANXA5, APLP2, ARHGEF40, ARID2, ARL6IP5, ARMH3, ARPC5, ASAH1, ASH1L, ATF3, B2M, BASP1, BCAS3, BEST1, BLTP1, BRI3, BTG1, CAMK1D, CAPZA1, CCDC200, CCL3, CD302, CD63, CD68, CD83, CDC14A, CDC42SE2, CEBPD, CELF2, CERT1, CFD, CHST11, CITED2, COP1, CPEB4, CPVL, CSGALNACT2, CTSC, CTSS, CXCL2, CXCL3, CXCL8, CYB5R4, CYBB, CYRIB, DDIT4, DDT, DENND5A, DHRS7, DIAPH2, DOCK2, DOCK8, DPYD, DUSP1, DUSP6, EMILIN2, EML4, EREG, FAR1, FCAR, FCN1, FKBP5, FNBP1, FOS, FOSB, G0S2, GAB2, GATAD2B, GIT2, GK, GPATCH8, GRB2, GRK3, GRN, H1-10, H1-3, H2AC20, HCAR3, HIF1A, HIPK2, HK2, HLA-DPA1, HLA-DRA, HLA-DRB5, IER2, IFITM3, IL17RA, IL1B, INO80D, IRAK3, ITCH, ITFG1, ITGA4, ITM2B, JARID2, JUN, KDM3B, KLF2, KLF4, KLF6, LFNG, LILRA2, LILRA5, LMBRD1, LMNA, LNPEP, LYN, MAP3K1, MAP3K2, MARCHF7, MBD2, MCL1, MECP2, MED13L, MEF2A, METRNL, MIS18BP1, MORC3, MT-ATP6, MT-ATP8, MT-ND4L, MT-ND5, MT-ND6, MYO1F, MYO5A, MYO9B, NCOA3, NCOA6, NCOR1, NFKBIA, NKG7, NLRP1, NR4A1, NR4A2, NSD1, NT5C2, NUMB, OVCA2, PAN3, PDIA3, PECAM1, PER1, PHLDA1, PHTF2, PIK3CB, PLXDC2, PPP1R15A, PSAP, PTBP3, PTPRC, PUM2, RAB1A, RAPGEF1, RASGEF1B, RB1, RFX2, RGCC, RGS2, RHOB, RHOQ, RNASET2, RPL17, RPL4, RPL9, RPLP0, RPS10, RPS15A, RPS2, RPS3A, RPSA, RRP12, RTN4, RUFY3, RXRA, S100A12, SBF2, SCPEP1, SERPINA1, SGK3, SH3BGRL, SIPA1L1, SLC2A3, SLC8A1, SNW1, SOS2, SPPL2A, SPTLC2, SRP14, SRPK2, SSH1, STIM1, STK38, SWAP70, TBC1D8, TBK1, TCF12, TGOLN2, TMEM123, TMX4, TNFAIP3, TPM3, TPT1, TRA2A, TREM1, TRIB1, TSC22D3, TXNIP, UBALD2, UBE2E2, UQCRH, UQCRHL, USP15, USP3, VCAN, VPS13C, WASHC1, WDFY1, WWP2, XPR1, XRN2, ZDHHC20, ZEB2, ZFP36, ZMYM6, ZNF292
Column: DataSheet4.xlsx-Mono_PBMC3_12M_vs_PBMC3_fresh_s-Supplemental_Data_4B_-_PBMC3_Single_Cell_DEGs_Monocytes_12_months

Paper: PMC12575299 (part 2 of 3)
